Source: Rummagene, which extracts columns of genes from supplementary tables. Genes are given as human symbols even where the study used another organism, and not in the table's order.

Genes (1740): A1CF A4GNT AACS AADAC ABAT ABCA3 ABCB1 ABCB10 ABCC3 ABCC6 ABCD3 ABCG2 ABCG5 ABHD14B ABHD16A ABHD17B ABHD17C ABHD2 ABHD3 ABHD6 ABLIM1 ACAA1 ACACB ACADM ACADS ACADSB ACBD4 ACBD5 ACE ACE2 ACER2 ACER3 ACHE ACMSD ACOT11 ACOX1 ACP3 ACSL5 ACSM3 ACSS1 ACSS2 ACVR1B ACY1 ACY3 ADAM28 ADAMDEC1 ADAP1 ADAT3 ADD3 ADGRD1 ADGRG2 ADGRG6 ADGRG7 ADH1A ADH1C ADH4 ADH6 ADI1 ADRA2A ADRB1 ADTRP AFTPH AGFG2 AGMAT AGMO AGPAT2 AGR2 AGR3 AHCY AHCYL2 AIFM1 AK7 AK9 AKAP1 AKAP19 AKNA AKR1A1 AKR1B10 AKR1B15 AKR1C3 AKR1C4 AKR7A3 AKR7L ALAD ALAS1 ALDH18A1 ALDH1A1 ALDH2 ALDH3A1 ALDH3A2 ALDH5A1 ALDH9A1 ALDOB ALG13 ALG14 ALPI AMIGO1 AMN AMT ANG ANK3 ANKRD22 ANKRD29 ANKRD44 ANKRD49 ANKS4B ANO5 ANO7 ANPEP ANXA10 ANXA13 ANXA4 AP1M2 AP5M1 APAF1 APIP APOA4 APOB APOBEC1 APOL3 APPL2 AQP10 AQP11 AQP2 ARF1 ARFGEF3 ARFIP1 ARHGAP24 ARHGAP26 ARHGAP44 ARHGAP6 ARHGEF1 ARHGEF2 ARHGEF38 ARL14 ARL15 ARL6IP1 ARMH3 ARRB1 ARRDC4 ARSD ARSL ART4 ASB8 ASL ASPA ASPHD2 ASPRV1 ASRGL1 ATE1 ATF7IP2 ATG4D ATP10B ATP13A4 ATP1B1 ATP2A3 ATP2C2 ATP5IF1 ATP5PO ATP6V0A1 ATP7B ATP8A1 ATP8B1 ATP9A ATXN7L1 ATXN7L3B AUH AXDND1 AZGP1 B3GALT5 B3GNT6 B3GNT7 B3GNT8 BAAT BACE2 BAIAP2L2 BAK1 BCAS1 BCDIN3D BCL11B BCL2L14 BCL2L15 BCLAF3 BCO1 BCOR BDH1 BDH2 BEND7 BICDL1 BIN1 BIN3 BKGD BLNK BLOC1S1 BMP5 BNIP5 BPIFB1 BPNT1 BRI3BP BSPRY BTC BTG2 BTNL3 BTNL8 BTNL9 C11orf52 C11orf86 C12orf75 C16orf89 C1QBP C1QTNF7 C1orf115 C1orf116 C1orf21 C1orf210 C1orf226 C20orf202 C2CD4B C2CD5 C2orf15 C2orf72 C4BPB C4orf33 C6orf136 C6orf141 C8G C9orf152 CA13 CA14 CA2 CA8 CA9 CABLES1 CACFD1 CACNA1D CADPS CADPS2 CALCOCO2 CALML4 CAMK2D CAMKMT CAMSAP3 CAPN12 CAPN15 CAPN5 CAPN6 CAPN8 CAPN9 CARD10 CARD6 CARMIL1 CASK CASP1 CASP10 CASP3 CASP6 CASP7 CASR CASZ1 CAT CATSPER2 CATSPERB CBLC CBR1 CCDC12 CCDC125 CCDC183 CCDC198 CCDC28A CCDC3 CCDC68 CCDC88C CCDC97 CCL15 CCL19 CCL24 CCNDBP1 CCNG1 CCNI2 CCR6 CCRL2 CCSER1 CD164 CD24 CD302 CD74 CDC14B CDC42EP1 CDC42EP5 CDC42SE2 CDC50B CDCA7 CDH1 CDH17 CDHR2 CDHR5 CDIN1 CDK10 CDKN2AIP CDNF CDR2L CDS1 CDX2 CEACAM5 CEACAM6 CEACAM7 CEBPA CEBPG CEMIP2 CENPV CEP72 CES2 CES3 CFAP65 CFAP92 CFTR CGN CHD1L CHDH CHGA CHN2 CHP2 CHPT1 CHRFAM7A CHRM3 CHRNA5 CHST5 CIDEB CIDEC CILK1 CIMIP2C CISD3 CKMT1A CKMT1B CLCA1 CLCN2 CLCN5 CLDN15 CLDN18 CLDN2 CLDN23 CLDN3 CLDN7 CLEC10A CLEC3B CLINT1 CLIP2 CLRN3 CLU CLYBL CMBL CMPK1 CMTM8 CNNM1 CNNM3 CNOT11 CNPPD1 COBL COG2 COL21A1 COL27A1 COL28A1 COL9A1 COLEC11 COLGALT2 COP1 COPZ1 COQ8A COQ9 CORO2A COX15 COX4I1 COX5A COX5B COX7C CPD CPEB3 CPNE5 CPS1 CPT1A CPT2 CR2 CRACD CRACR2B CRB3 CREB3L1 CREB3L3 CRIPTO CRISP3 CRLS1 CRYL1 CRYM CSK CST3 CSTPP1 CTDSPL CTNND1 CTPS2 CTSE CTSS CX3CR1 CXADR CXCL16 CXCL3 CXXC4 CXorf65 CYB561D2 CYB5A CYFIP2 CYP27A1 CYP2B6 CYP2C18 CYP2C19 CYP2C9 CYP2J2 CYP2R1 CYP2S1 CYP3A4 CYP3A5 CYP3A7 CYP4F12 CYP4F2 CYP4F3 CYP51A1 CYSTM1 DACH1 DAG1 DAP DAPK2 DAZAP2 DBI DCAF11 DCDC2 DCLRE1C DDAH1 DDC DDR1 DDX23 DECR2 DEF6 DEGS2 DELE1 DENND11 DENND1C DENND5B DEPTOR DFFB DGAT1 DGAT2 DGKQ DHCR24 DHCR7 DHRS11 DHTKD1 DIRAS2 DISP1 DKK4 DLD DLG3 DMBT1 DMTN DNAH2 DNAJC22 DNASE1L3 DNASE2B DNM2 DNMBP DNPH1 DOK4 DOLPP1 DOP1B DPP4 DQX1 DTWD2 DUOX2 DUSP16 DUSP8 DYNC1I1 DYNC2H1 EBP ECHDC2 ECHS1 ECI1 ECI2 ECRG4 EDEM3 EDN1 EDN3 EEF2K EEIG2 EFCAB14 EFCC1 EFHD2 EFNA1 EFNA2 EIF2AK3 EIF4EBP2 ELAPOR1 ELF3 ELL3 ELOVL6 ELOVL7 ELP6 EML4 EMX1 ENAM ENPP3 ENPP4 ENTPD2 ENTPD5 ENTPD6 ENTREP1 EPB41 EPB41L4B EPB41L5 EPCAM EPHA10 EPHA7 EPHB3 EPHX2 EPN1 EPS8L3 ERAP1 ERBB3 ERCC5 ERICH5 ERN2 ESRP2 ESRRA ETFDH ETHE1 ETNK1 ETS2 ETV4 ETV7 EXOC6 F2RL1 F5 FA2H FAAH FAAH2 FABP1 FABP2 FAHD1 FAIM2 FAM107A FAM107B FAM117B FAM120A FAM120AOS FAM135A FAM149A FAM171A1 FAM174B FAM177B FAM221A FAM3A FAM3B FAM3D FAM8A1 FAR2 FARP2 FBLIM1 FBP1 FBP2 FBXO21 FBXO34 FCGBP FCGRT FCSK FDFT1 FER1L6 FERMT3 FFAR4 FGF13 FGF20 FGF9 FGFBP3 FGFR2 FGFR4 FH FHDC1 FHIP1B FHIT FHL2 FHL5 FKBP1B FLVCR1 FMO4 FMO5 FNIP2 FOS FOXA1 FOXA2 FOXA3 FOXD2 FOXO4 FOXP4 FOXQ1 FRAT1 FRAT2 FREM2 FRMD3 FRY FRZB FSAF1 FUNDC1 FUT2 FUT3 FUT4 FUT6 FUT9 FXN FXYD1 FYCO1 FYRD1 FZD5 FZD8 GAB1 GABRA2 GABRA4 GAK GAL3ST1 GALE GALM GALNT3 GALNT4 GALNT6 GALNT7 GAS2 GAS2L3 GATA4 GATA6 GATD3 GATM GBA3 GBP3 GCC2 GCKR GCNT1 GCNT3 GCNT4 GCOM1 GDA GDPD2 GFI1B GFPT1 GFRA3 GFUS GGT6 GGT7 GHRL GIMAP2 GIP GIPC2 GJB1 GJC3 GKN2 GLB1L2 GLCE GLOD5 GLP2R GLYCTK GLYR1 GMDS GMIP GMPR GNA11 GNA14 GNAZ GNG13 GNPAT GOLM1 GOLPH3L GP2 GPA33 GPBAR1 GPC3 GPC5 GPD1 GPD1L GPR108 GPR160 GPR35 GPRC5B GPRC5C GPT GPT2 GPX2 GRAMD1B GRK5 GRTP1 GSDMB GSE1 GSKIP GSTA1 GSTA2 GSTM3 GSTM4 GUCA2B GUCD1 GUCY2C GUSB H4C3 HABP2 HACD3 HADH HAPLN4 HCCS HDAC1 HDDC3 HDHD3 HECTD3 HEPACAM2 HEPH HES1 HES6 HGD HHEX HHLA2 HIBCH HID1 HIGD1A HIGD2A HIP1R HIPK2 HKDC1 HLA-E HLF HMGCLL1 HMGCR HMGCS2 HMOX2 HNF1A HNF1B HNF4A HNF4G HNRNPA1 HNRNPAB HNRNPF HOXA13 HOXB6 HOXC10 HPDL HPGD HR HRC HS3ST5 HSD11B2 HSD17B11 HSD17B2 HSD17B4 HSDL2 HSH2D HSPA14 HTR1B HTR2B HTR4 HYAL1 HYKK ICA1 ICOSLG ID2 IDE IDH1 IDI1 IDNK IFT172 IFT88 IGSF9 IHH IL17RB IL17RE IL22RA1 IL23R IL2RG IL6R IL7 IMPA2 INAVA INO80D INPP1 INPP5A INPP5J IPCEF1 IQCE IQGAP2 IQSEC2 IRAK4 IRF2 IRF8 ISL1 ISOC1 ITLN1 ITM2A ITPK1 ITPKA IYD JAK2 JAKMIP1 JCHAIN JTB JUND KALRN KANK1 KAT2B KAZALD1 KBTBD11 KBTBD12 KCND3 KCNE3 KCNH8 KCNJ3 KCNK1 KCNK10 KCNK15 KCNK17 KCNK5 KCNQ1 KCTD14 KHK KIAA0319L KIAA0513 KIF12 KIF13A KIF21A KIF21B KIF3B KIF5B KITLG KLC4 KLF2 KLF3 KLF4 KLF5 KLHL23 KLHL25 KLK1 KLRB1 KRT20 KRT8 KRTAP5-9 KY LACTB2 LARGE1 LARP1B LARP4B LBR LCOR LDHD LDLR LEAP2 LEFTY1 LETMD1 LFNG LGALS2 LGALS3BP LGALS4 LGALS9 LGR4 LGR5 LIAS LIMA1 LIN9 LIPF LIPH LIPT2 LLGL2 LMF1 LMO4 LMTK1 LNX1 LNX2 LONRF2 LONRF3 LPAR2 LPAR5 LPCAT4 LPIN1 LPIN2 LRATD1 LRP10 LRP5 LRP6 LRRC1 LRRC19 LRRC31 LRRC66 LRRC75A LRRC75B LRRC8B LRRC8D LTK LY6G5C LYN LYPD6 LYSMD2 LYSMD4 LYZ MACIR MACROH2A1 MADCAM1 MAGI1 MAGI3 MAGIX MAN2A2 MANEAL MANSC1 MAOA MAP2K6 MAP3K13 MAP7 MAPK3 MAPRE2 MARCHF3 MARCKSL1 MARVELD2 MARVELD3 MAST3 MAT2A MATN2 MAX MBNL3 MBOAT1 MCCC2 MCF2L MCRIP2 MCRS1 MCTP2 MCU ME1 MECOM MEIS2 MEP1A MFNG MFSD6L MGAM MGLL MGST2 MGST3 MIA2 MIA3 MICU1 MID1 MID1IP1 MINK1 MISP MKLN1 MLEC MLN MLPH MLXIPL MLYCD MMAA MMAB MMP1 MMP15 MMUT MNMIP1 MNS1 MNX1 MOB3B MOGAT2 MOGAT3 MON1A MPC1 MPC2 MPST MPZL1 MRAP2 MRPL23 MRPL37 MRPL50 MRPS18A MRPS25 MRPS35 MS4A8 MSH5 MSMB MSRA MST1R MT1G MTARC1 MTARC2 MTERF2 MTHFS MTM1 MTMR10 MTMR11 MTMR14 MTMR8 MTRES1 MTRF1 MTTP MTUS1 MUC1 MUC13 MUC17 MUC2 MUC6 MUCL3 MUTYH MVP MYB MYBPC1 MYO15B MYO1A MYO1D MYO5B MYO6 MYO7A MYO7B MYOM1 MYORG MYRF NAA16 NAA60 NADSYN1 NANOG NAPA NAPEPLD NAT1 NAT2 NAXD NAXE NCOA7 NCOR1 NDNF NDRG2 NDUFA1 NDUFA3 NDUFB11 NDUFB8 NDUFC2 NEB NEK3 NEK6 NEURL1 NFATC3 NFIA NFIX NHEJ1 NHERF1 NHERF4 NHS NHSL1 NKX6-2 NLRP11 NMNAT3 NMUR1 NMUR2 NOSTRIN NOXA1 NPAS1 NPC1L1 NPDC1 NPNT NQO1 NR0B2 NR1H3 NR1H4 NR1I2 NR3C2 NR5A2 NRARP NRG3 NRGN NSMCE4A NSUN7 NT5DC1 NUB1 NUBP1 NUDT12 NUDT16 NUDT8 NXF3 OARD1 OASL OAT OCLN ODAM OFD1 OGN OLFM4 OMA1 OMP ONECUT2 ORAI1 OSBPL2 OSBPL7 OTC OTULINL OVGP1 OVOL2 OXNAD1 P4HTM PABIR1 PAFAH2 PAK1 PANK1 PANK3 PAQR8 PARD3B PARD6A PARM1 PARP4 PAXIP1 PBLD PCBD1 PCBD2 PCCA PCDH20 PCF11 PCK1 PCK2 PCNX2 PCYT2 PDC PDE11A PDE12 PDE3B PDE8A PDK2 PDSS1 PDX1 PDXDC1 PDZK1 PDZK1IP1 PEBP1 PELI2 PEX11A PFKFB2 PGAP4 PGBD2 PGC PGCKA1 PGGT1B PGPEP1 PHACTR2 PHETA1 PHF8 PHGR1 PHKA2 PHLPP1 PHOSPHO2 PHYKPL PIAS1 PIGR PIK3AP1 PIK3C2B PIP5K1B PIWIL2 PIWIL4 PKDCC PKDREJ PKP2 PLA1A PLA2G10 PLA2G4F PLA2G6 PLAC8 PLAGL2 PLCB3 PLCB4 PLCE1 PLCH1 PLCL2 PLCXD1 PLD1 PLEKHA6 PLEKHB1 PLEKHH1 PLEKHH2 PLEKHJ1 PLEKHS1 PLLP PLS1 PLXNA2 PMPCB PNKD PNP PNPLA2 PNPLA7 PNRC2 POC1B POF1B POLD3 POLR1C POLR3K POU2AF2 POU2AF3 POU2F3 PPA1 PPARGC1A PPARGC1B PPFIBP2 PPIP5K1 PPM1B PPM1H PPP1R12B PPP1R13B PPP1R14A PPP1R14D PPP1R15B PPP1R16A PPP1R1B PPP1R9A PPP2R5A PRADC1 PRAP1 PRDM16 PREB PRELID2 PREP PRKAA1 PRKAB1 PRKACB PRKAG1 PRKCD PRLR PROC PROM1 PRPF38B PRR13 PRR15 PRR15L PRSS12 PRSS33 PRSS8 PRXL2B PSAPL1 PTCH1 PTER PTGDR2 PTGER2 PTGER4 PTGR3 PTH2R PTPN18 PTPN3 PTPRCAP PTPRH PTPRJ PTPRN2 PTRHD1 PUDP PXMP2 QDPR RAB11FIP4 RAB17 RAB20 RAB25 RAB27A RAB27B RAB37 RAB3C RAB3D RAB40B RAB40C RAB4A RAB5B RABEP1 RAI2 RALGAPA1 RALGAPA2 RALGPS1 RALYL RAP1GAP RAPGEF5 RAPGEFL1 RASAL1 RASEF RASL11A RASSF3 RASSF6 RAVER2 RBBP7 RBM47 RDH10 RDH12 RDH5 REEP1 REEP6 REG4 RELCH REP15 REPIN1 REPS2 RETREG1 RETSAT RFFL RFK RFLNA RGS11 RGS5 RGS7BP RHOU RHPN2 RILP RIMKLA RIN1 RINL RIPK3 RMND5A RMND5B RNASE4 RND1 RNF103 RNF125 RNF128 RNF157 RNF167 RNF183 RNF186 RNF34 RNF43 RORC RPAIN RPH3AL RPIA RPP25 RPP25L RPS27L RPS28 RPS6KA1 RPS6KL1 RRBP1 RSPH1 RTN4IP1 RUNDC1 SACK1B SACK1E SAMD13 SAMD5 SAPCD2 SAR1B SAYSD1 SCAF4 SCAMP2 SCAMP5 SCAP SCGB2A1 SCIN SCML1 SCN7A SCP2 SCUBE1 SCYL3 SDHA SDR16C5 SEC11C SEC16B SEC23IP SEL1L3 SELENBP1 SELENOP SELENOW SELPLG SEMA4G SEMG1 SEPHS2 SEPSECS SERF2 SERPINB6 SETD1B SFXN2 SFXN4 SGK2 SGSM1 SGSM3 SH3BGRL2 SH3D19 SH3RF1 SH3RF2 SHMT1 SHROOM3 SHTN1 SI SIAE SIDT1 SIGIRR SIMC1 SIPA1L2 SIPA1L3 SIRAL1 SLAIN1 SLAMF6 SLC10A5 SLC12A2 SLC12A7 SLC13A2 SLC17A4 SLC17A5 SLC17A9 SLC18B1 SLC19A3 SLC1A1 SLC22A23 SLC22A5 SLC25A10 SLC25A13 SLC25A15 SLC25A20 SLC25A23 SLC25A4 SLC25A5 SLC26A3 SLC26A6 SLC26A9 SLC27A2 SLC27A3 SLC28A2 SLC29A2 SLC2A2 SLC2A8 SLC30A10 SLC35A3 SLC35C1 SLC35D1 SLC35D2 SLC35G1 SLC37A1 SLC37A4 SLC38A11 SLC39A14 SLC39A5 SLC3A1 SLC40A1 SLC41A2 SLC43A1 SLC44A3 SLC44A4 SLC45A3 SLC46A3 SLC48A1 SLC4A4 SLC5A1 SLC60A1 SLC67A1 SLC67A2 SLC6A19 SLC6A20 SLC7A7 SLC7A9 SLC9A1 SLC9A2 SLC9A3 SLC9B2 SLCO2A1 SMAGP SMCO4 SMIM15 SMIM24 SMOC2 SMPD2 SMPD3 SMPDL3A SMPDL3B SNX4 SOD1 SOD3 SORD SORL1 SORT1 SOWAHA SOX6 SOX8 SOX9 SP5 SPATA13 SPATA18 SPATA2 SPATA6 SPATA6L SPDEF SPG11 SPHK2 SPIB SPINK1 SPINK4 SPINK5 SPIRE2 SPPL2B SPR SPRED2 SPRING1 SPRYD4 SPTBN1 SRC SRPK1 SRSF8 SSBP3 SSTR1 SSX2IP ST6GALNAC1 ST6GALNAC3 STAMBPL1 STAP2 STARD10 STAT6 STIM2 STK39 STX18 STX19 STX3 STXBP6 SUCLG1 SUCNR1 SULT1A1 SULT1A2 SULT1B1 SULT1C2 SUMF2 SVIP SYDE2 SYK SYN2 SYNE2 SYNPR SYT13 SYTL2 SYTL5 TAC3 TACC1 TACC2 TACR2 TATDN3 TBC1D8B TBX15 TBXAS1 TC2N TCAIM TCEA3 TCF7L2 TCHP TCN1 TCTA TDRD7 TENT5A TEP1 TESC TEX9 TFCP2 TFF1 TFF2 TFF3 THEM6 THRA TIGD4 TINAG TIRAP TJP3 TLCD3A TLCD4 TLDC2 TLE4 TLE5 TLR3 TM4SF20 TM4SF4 TM4SF5 TM6SF2 TM9SF3 TMBIM6 TMC5 TMEM106C TMEM125 TMEM130 TMEM135 TMEM141 TMEM144 TMEM150B TMEM163 TMEM170A TMEM171 TMEM176A TMEM176B TMEM177 TMEM181 TMEM205 TMEM219 TMEM220 TMEM229B TMEM253 TMEM37 TMEM38A TMEM45B TMEM50B TMEM53 TMEM54 TMEM59 TMEM62 TMEM63A TMEM88 TMEM92 TMEM97 TMEM98 TMEM9B TMIGD2 TMPO TMPRSS2 TMPRSS3 TMT1A TMT1B TMTC4 TMX4 TNFRSF11A TNFRSF14 TNFSF15 TNIK TNK1 TNNC1 TOE1 TOLLIP TOM1L1 TOR2A TOR4A TOX3 TP53I11 TPD52 TPK1 TPMT TPRN TPSG1 TRAK1 TRAPPC12 TRAPPC14 TRAPPC2 TRAPPC4 TRIM10 TRIM15 TRIM2 TRIM31 TRIM68 TRIQK TRMT2B TRNP1 TRPM4 TRPM5 TSEN2 TSPAN1 TSPAN12 TSPAN13 TSPAN15 TSPAN3 TSPAN8 TST TTC13 TTC22 TTC33 TTC38 TTC39A TTC39B TTC39C TTLL6 TUBAL3 TUSC2 TXNDC16 UBA7 UBB UBE3D UBN2 UBR2 UFC1 UGT2A3 UGT2B15 UGT2B7 UGT8 ULK3 UNC13B UNC5CL UNC93A UPF1 USH1C USP7 UST VASP VDAC1 VIL1 VILL VIPR1 VNN1 VPS13A VPS13C VPS36 VSIG1 VSIG10 VSIG2 VSTM5 VWA5A WAPL WDR72 WDR77 WNK4 WNT2B WWP2 XK XKR9 XPNPEP1 XRCC4 YAE1 ZBED3 ZBTB18 ZBTB7B ZBTB7C ZCCHC10 ZDHHC14 ZFAND4 ZFP36L2 ZFPM1 ZFYVE27 ZFYVE28 ZFYVE9 ZG16 ZG16B ZMYND11 ZMYND15 ZNF142 ZNF169 ZNF189 ZNF33A ZNF33B ZNF444 ZNF518A ZNF564 ZNF57 ZNF664 ZNF69 ZNF75D ZNF763 ZNF764 ZNF774 ZNF782 ZNF792 ZNF823 ZNF91 ZNRF2 ZSCAN16 ZSWIM5 ZZEF1
Column: jciinsight-10-174264-s248.xlsx-Table_S5-Unnamed_1

Genes (27): AURKA BUB1 CCNB1 CCND1 CCNE1 CDK1 CDK2 CDK4 CDK6 CDK7 DHFR E2F1 FOXM1 GMNN MCM2 MCM3 MCM4 MCM5 MCM6 MKI67 MYBL2 PCNA PLK1 RAN RRM2 TOP2A TYMS
Column: jciinsight-10-174264-s248.xlsx-Table_S5-Unnamed_4

Genes (1492): A1BG ABCA13 ABCA8 ABCC5 ABCG1 ABHD12 ABHD8 ABR ABRAXAS2 ABTB2 ACADL ACAP2 ACAT1 ACAT2 ACO1 ACOX2 ACP5 ACSL3 ACTA2 ACTN4 ACTR2 ACTR3 ACVR1C ADAD2 ADAMTS17 ADARB2 ADCK1 ADCY9 ADCYAP1R1 ADHFE1 ADM2 ADORA1 ADRA1A ADRA1D ADRA2B ADRA2C AFF1 AFG2A AFMID AGA AGBL3 AGER AGFG1 AGPAT5 AGPS AHCYL1 AHR AIF1L AJAP1 AKAP9 ALB ALDH1L1 ALDH6A1 ALG2 ALKAL2 ALKBH3 ALKBH5 ALKBH7 ALOX5 ALPG ALPL ALS2 AMBP AMBRA1 AMHR2 ANAPC13 ANAPC5 ANGEL1 ANGPT4 ANGPTL1 ANKFN1 ANKH ANKRD10 ANKRD11 ANKRD17 ANKRD46 ANKRD53 ANKRD54 ANXA5 AOX1 AP2B1 AP3M2 APC2 APLP1 APOBEC2 APOLD1 AQP8 ARAP3 ARFIP2 ARHGAP11A ARHGAP21 ARHGAP42 ARHGDIB ARHGEF15 ARHGEF3 ARID1B ARID3A ARL6IP4 ARMC5 ARMCX3 ARPC3 ARPC5 ARPC5L ARRDC2 ART3 ARTN ARVCF ATCAY ATF4 ATG16L1 ATIC ATOH8 ATP10A ATP11B ATP13A2 ATP1A2 ATP2A2 ATP5F1A ATP5MC2 ATP5PF ATPAF1 ATRN AURKA B3GALT1 B3GNT3 B4GALT4 B9D1 BAHD1 BAIAP3 BARD1 BATF BAZ1A BCAT2 BCKDHB BCL11A BCL2 BEGAIN BEX4 BHLHA15 BICD1 BIK BIRC3 BLM BLTP3A BLZF1 BMP4 BPHL BRCA2 BRF1 BRIP1 BRSK2 BST1 BST2 BTBD1 BTBD10 BTD BTG1 BTN2A2 BUB1B BUB3 BZW2 C14orf119 C15orf61 C16orf86 C1QL1 C1orf122 C22orf39 C2orf69 C5 C6orf120 C6orf89 C9orf40 CA11 CA4 CAB39 CABP1 CACHD1 CACNA1I CACNB2 CACNB4 CAMK2B CAMK2G CAMK2N1 CAMKK1 CAPG CAPRIN1 CARD11 CASKIN1 CASKIN2 CAVIN2 CBFB CBX6 CC2D1A CCDC110 CCDC116 CCDC141 CCDC146 CCDC149 CCKBR CCL20 CCN6 CCNA2 CCNC CCND2 CD2AP CD300LF CD300LG CD36 CD58 CDAN1 CDC123 CDC23 CDC25B CDC25C CDC42BPB CDC42EP4 CDC7 CDC73 CDCA2 CDKL2 CDKN3 CDO1 CDYL2 CEACAM1 CECR2 CEL CEND1 CENPE CENPI CENPK CENPN CEP135 CEP55 CEP68 CEP70 CERK CHAD CHCHD5 CHID1 CHKA CHM CHML CHMP2A CHMP5 CHRD CIAPIN1 CIRBP CISH CKAP2 CLDN4 CLDN5 CLEC4A CLTB CLTRN CMTM6 CNFN CNIH2 CNIH4 CNKSR2 CNOT6 CNTD1 CNTFR COCH COG4 COG5 COL4A3 COMMD10 COMTD1 COPS3 COQ10A COQ10B CORIN COXFA4L3 CPA2 CPEB4 CPSF3 CRAT CRBN CRIP1 CRLF3 CROCC CRTC1 CRY2 CRYBB3 CSF2RA CST1 CST2 CSTF2 CTH CTNNA1 CTNNBL1 CTRC CTRL CTSA CTSC CTSF CTTN CTTNBP2 CUTA CXCL10 CXCL12 CXCL5 CXCR4 CXXC1 CXorf38 CYB561D1 CYB5B CYB5D2 CYP2E1 CYP39A1 CYTH1 CYYR1 DAPL1 DAPP1 DBF4 DCTN4 DCTN5 DCXR DDAH2 DDX60 DDX60L DEPDC1B DERL2 DEXI DGKZ DGUOK DHRS12 DHX35 DHX8 DIP2B DIPK1B DIRAS3 DIS3 DIS3L DKK3 DLG1 DLG2 DLL1 DMAP1 DNAH9 DNAJC3 DNAJC4 DNASE1 DNASE1L1 DNASE1L2 DNMT1 DNTTIP1 DOCK5 DOK6 DPH5 DPP10 DPP3 DPP7 DPT DPY19L1 DR1 DSCAM DSCAML1 DTL DTNA DTWD1 DTX3L DTX4 DUS1L DUS4L DUSP11 DUSP15 DUSP22 DYM DYNLL1 DYNLT1 DYNLT3 DZIP1 E2F3 EBAG9 EBF4 ECE2 ECHDC3 ECPAS ECSIT ECT2 EDA EDAR EDF1 EDNRB EFNA4 EFNB2 EGF EGFL7 EHF EIF2A EIF2AK2 EIF2B4 EIF3F EIF3G EIF3J EIF3L EIF4B EIF4E2 EIF4E3 EIF4G3 EIF6 EIPR1 ELOA ELOVL2 EMCN EMG1 EMID1 ENC1 ENOX1 ENPP5 EPCIP EPHA4 EPHX1 EPM2A EPO EPOR EPPK1 EPS8 EPS8L1 EPS8L2 EPSTI1 ERAP2 ERBB4 ERCC6L ERI1 ERN1 ERP27 ERP29 ESCO1 ESRRG ETFRF1 EWSR1 EXOC1 EXOC3L2 EXOC6B EXOSC6 EYA2 EZH2 F2R F7 FABP3 FADD FAHD2A FAM111B FAM114A2 FAM117A FAM120C FAM162B FAM174C FAM181B FAM184A FAM53C FAM91A1 FANCI FAS FAT1 FBLN5 FBXL17 FBXL3 FBXO9 FCHO2 FCN3 FDX1 FERMT1 FGF12 FGF17 FGL1 FICD FIGN FIGNL1 FKBP2 FLT3 FMN1 FMNL2 FNDC3A FOXF2 FOXL1 FOXN3 FOXP2 FREM1 FRS3 FRYL FTL FUNDC2 FUT1 FUZ FXYD7 FYB2 FZD4 FZD9 G3BP2 G6PC3 GABARAP GABRP GAD1 GALNT10 GALNT11 GALNT17 GALR2 GAMT GART GATA2 GATC GBP2 GBP5 GCAT GCGR GCLC GDPD5 GEN1 GFRA1 GGA2 GHR GINS1 GIPC1 GIT1 GJD2 GLIS3 GLP1R GLRB GLS2 GMNN GNE GNPTG GNRH1 GNS GPD2 GPHA2 GPHN GPM6A GPR137B GPR150 GPR155 GPR162 GPR20 GPR27 GPS2 GRAMD1C GRB10 GRB14 GRIK5 GRM4 GRN GRP GRPR GSK3A GSTA4 GSTZ1 GTF2H3 GTF3A GUCY1A2 GYG1 GYPC GZMM H2BC5 HAAO HARS2 HBB HCN1 HECW1 HELLS HERC6 HERPUD1 HEXD HGFAC HHIP HIF3A HK1 HMGB2 HMGN4 HOXB2 HOXB3 HOXB5 HOXB7 HOXB9 HOXC9 HPN HPSE HS3ST1 HS6ST1 HS6ST3 HSD11B1L HSD17B8 HSF4 HSPA4L HSPG2 HTRA3 HTRA4 HYCC2 HYI ID4 IFI27 IFI35 IFI44 IFI44L IFI6 IFIH1 IFIT1 IFNE IFRD1 IFT20 IFT54 IFT56 IGF2BP3 IGFBP7 IGSF5 IL12RB2 IL13RA1 IL1R2 IL1RN IL27 IL34 IL6ST IMMP2L IMPDH2 INA INF2 ING5 INSYN1 INTS15 INTS6 INTU IQGAP1 IRAG1 IRAG2 IRAK2 IRF9 IRS1 ISCA1 ITGA6 ITGAM ITGB2 ITGBL1 ITIH4 ITIH5 ITPR3 ITSN2 IVNS1ABP IWS1 JPT1 JRKL JUP KANK3 KCNA2 KCNAB1 KCNC3 KCNF1 KCNH1 KCNH3 KCNIP2 KCNJ16 KCNJ5 KCNK16 KCNK3 KCNN4 KCTD16 KCTD5 KDELR3 KERA KHDC4 KHDRBS1 KIAA1958 KIF11 KIF15 KIF1A KIF1C KIF26A KIF4A KIF6 KIRREL2 KL KLB KLF11 KLF13 KLF9 KLHDC10 KLHL13 KLHL15 KLHL3 KLHL6 KNTC1 KRABD3 KRAS KRT18 KSR1 LACTB LAMB4 LAMC3 LARP1 LARS1 LASP1 LCN12 LCN2 LCN6 LDLRAP1 LEO1 LGI3 LGI4 LIN7B LIPE LIPG LMBRD1 LMF2 LMNB1 LMO7 LPCAT1 LPP LRIG2 LRMDA LRP3 LRRC2 LRRC47 LRRC7 LRRN4 LSG1 LSS LY6E LYL1 LYRM2 LYVE1 MACC1 MAD2L1 MAN1A1 MAN1A2 MAN2A1 MAP1LC3A MAP2 MAP3K15 MAP6D1 MAPK14 MAPK4 MAPK6 MAPK8IP1 MAPK8IP2 MAPK9 MAPT MASP2 MASTL MAT1A MATN3 MATN4 MBD1 MBD3 MBIP MBP MCM10 MCM8 MCOLN3 MDK MED13L MED9 MEIS1 MELK MEPCE MESP1 METRN MIB2 MICAL2 MICALL2 MIF4GD MIOX MKNK1 MKNK2 MKRN2 MLKL MLLT1 MLLT3 MLXIP MMP17 MMRN1 MND1 MOCS1 MOCS2 MOSPD2 MPI MPP7 MPV17L MPZL3 MREG MRO MRPL2 MRPL45 MRPS2 MSI1 MSLN MST1 MT1E MT1F MT1M MTFMT MTNAP1 MTSS1 MUC20 MX1 MX2 MXD3 MYBBP1A MYCT1 MYEOV MYL6 MYL9 MYO15A MYO1E MYRIP N4BP1 N4BP2 NAGLU NALF2 NANOS1 NAP1L2 NAP1L5 NAPG NCOA1 NCOA3 NDC80 NDFIP1 NDP NDUFAF2 NDUFB1 NDUFS7 NECAP2 NEIL3 NENF NET1 NEXMIF NFE2L1 NFIC NGFR NIPSNAP2 NKX6-1 NLRC5 NMI NOSIP NOVA1 NOVA2 NPHS1 NPL NPM2 NPR1 NPR3 NRCAM NSDHL NSUN2 NTN1 NUCB2 NUDT14 NUDT7 NUDT9 NUF2 NUP205 NUP214 NUP37 NUP62CL NUSAP1 NXF1 NXPH3 OAS1 OAS2 OAS3 OCIAD2 OGDHL OGFOD2 OIP5 OLFM2 ORMDL2 OSBPL3 OSTF1 OTOF OTUD6B OTUD7A OXA1L OXER1 P2RX1 P4HB PABIR2 PABIR3 PABPC1 PACS2 PACSIN1 PACSIN2 PALB2 PALMD PAPOLA PAPPA2 PAPSS2 PARP14 PARP3 PARP9 PAX4 PBK PBX3 PBX4 PCBP2 PCDH1 PCDH17 PCDH9 PCDHB14 PCDHB5 PCGF3 PCGF6 PCLAF PCM1 PCMTD1 PCNA PCP2 PCP4L1 PCSK6 PCTP PCYT1B PDCD6IP PDE2A PDGFA PDGFD PEBP4 PELI1 PEX11G PEX5L PEX7 PGM2 PGM2L1 PGM3 PGRMC2 PHB2 PHF10 PHF7 PHGDH PHLDA2 PHYHD1 PIGL PIGP PIPOX PJA1 PKHD1 PKP3 PLA2G1B PLA2G7 PLD5 PLEK2 PLEKHA7 PLEKHB2 PLEKHH3 PLEKHM1 PLOD3 PLPBP PLVAP PLXNA3 PM20D1 PML PNLIPRP1 PNLIPRP2 PNPLA3 PNRC1 POLE2 POLR1D POLR1E POLR1F POMC POMT1 PON2 PON3 POU6F1 POU6F2 PPFIA1 PPIL2 PPM1D PPP1R1C PPP2R1B PPP2R2D PPP4C PPP6C PRDM6 PRDX4 PRIMA1 PRKAR2B PRKCI PROX1 PRPF40A PRPS2 PRSS36 PRTFDC1 PSAT1 PSMA1 PSMA3 PSMA4 PSMA5 PSMB3 PSMB8 PSMB9 PSMC4 PSMD1 PSMD4 PSMD7 PSMD8 PSMG3 PSPC1 PSRC1 PTGES3 PTH1R PTK6 PTPRO PURA PYGB PYROXD1 QPRT QTRT1 R3HCC1 RAB10 RAB11A RAB11FIP3 RAB22A RAB26 RAB39B RAB3GAP2 RAC1 RACGAP1 RAD21 RAD51AP1 RAD54B RAD54L RAE1 RAMP1 RAMP2 RAP1B RAPH1 RASA3 RASD1 RASIP1 RBBP8 RBM41 RBM5 RBPJL RCC2 REEP2 REEP4 REEP5 REG1B REG3G RELA RELB REV3L RFTN1 RGMA RGN RGS1 RGS10 RHBDD3 RHBDF1 RHBDL3 RHOC RHPN1 RIC3 RIGI RIMS4 RLIG1 RNASE1 RNASEH2C RNASEL RNF130 RNF148 RNF182 RNF19B RNF213 RNF25 RNF38 RNF39 RNPC3 RPAP2 RPL15 RPL22 RPL27A RPL3 RPL35A RPL36 RPL7 RPS9 RRM2 RSAD1 RSBN1 RTN4RL1 RTP4 RUNDC3A RWDD1 RWDD2A RXRA RYR2 S100A10 S100A13 S100A14 S100A6 SACK1D SACK1H SAE1 SAMD1 SANBR SASS6 SAT1 SATB1 SCAPER SCARF1 SCD5 SCGB3A1 SCML2 SCN2B SCN9A SCNN1A SCRT1 SDR39U1 SEC63 SECISBP2 SEL1L SELENOK SEMA3G SEMA6C SEMA6D SERINC2 SERP1 SERPINA1 SERPINA5 SERPINB7 SERPINI1 SERPINI2 SETBP1 SETD6 SETMAR SEZ6 SFN SFT2D2 SFTA2 SFXN1 SFXN3 SGIP1 SGMS1 SGPL1 SGSM2 SH3BGR SH3BGRL3 SH3KBP1 SHISA2 SHISA5 SHPK SIGLEC11 SIM1 SIM2 SINHCAF SIRT2 SIRT3 SIX5 SKAP2 SLAMF8 SLC13A3 SLC15A4 SLC16A1 SLC16A11 SLC16A4 SLC16A5 SLC17A7 SLC1A2 SLC24A3 SLC25A18 SLC25A22 SLC25A24 SLC25A42 SLC25A6 SLC29A4 SLC2A11 SLC30A2 SLC30A7 SLC34A3 SLC35F1 SLC38A10 SLC38A3 SLC38A5 SLC39A11 SLC39A3 SLC41A1 SLC44A2 SLC45A2 SLC46A1 SLC4A11 SLC5A2 SLC66A2 SLC6A1 SLC6A14 SLC6A17 SLC6A6 SLC7A11 SLC7A2 SLC8A2 SLC9A6 SLFN13 SLIT3 SLITRK1 SMAP1 SMARCA4 SMC2 SMURF1 SND1 SNRK SNRPA SNRPG SNTG2 SNX22 SNX27 SNX7 SOCS1 SOCS2 SOCS7 SORBS2 SORBS3 SOX15 SP100 SP110 SPAG1 SPAST SPATA1 SPC25 SPCS1 SPEF1 SPINT2 SPRED1 SPRY4 SPRYD3 SPSB3 SPTB SPTBN4 SPTLC2 SQLE SQOR SRBD1 SRI SRP19 SRP72 SRPRB SRPX SSBP2 SSR1 SSTR3 ST6GALNAC4 STARD13 STARD4 STAT1 STK11 STK24 STK31 STK33 STK38L STK4 STOX1 STOX2 STRADB STS STX5 STXBP1 STYK1 SUMO1 SURF2 SUSD1 SV2B SYCN SYNE1 SYNGR1 SYNGR4 SYT5 SYT6 TACC3 TAF10 TAF1A TAF1C TAF3 TALDO1 TANC1 TANK TAP1 TAP2 TAPBP TARBP2 TAX1BP1 TBC1D15 TBC1D17 TBC1D24 TBC1D8 TBK1 TBL1XR1 TBX19 TCEAL2 TCIRG1 TDRD10 TDRD3 TDRKH TEC TERT TEX2 TF TFCP2L1 TFEC TFPI THAP7 THBS3 TIAM2 TIMM17A TLCD1 TLCD3B TLL1 TM2D2 TMC7 TMED2 TMED6 TMEM123 TMEM132C TMEM140 TMEM154 TMEM175 TMEM179 TMEM18 TMEM182 TMEM192 TMEM44 TMEM50A TMEM52 TMEM61 TMEM64 TMEM80 TMEM87B TMOD1 TMPRSS4 TNFRSF10A TNFRSF11B TNFRSF21 TNFSF10 TNFSF11 TNFSF13B TNIP2 TNNT3 TNR TNRC6A TOM1L2 TOR1B TP53INP1 TPCN1 TPM2 TPO TPRG1 TRABD TRARG1 TRHDE TRIAP1 TRIM22 TRIM45 TRIM50 TRIP11 TRIP4 TRMT61A TSC22D1 TSG101 TSPAN33 TSPO TSSC4 TTC17 TTC19 TTC28 TTC9C TTF2 TTK TTLL12 TTLL5 TTLL7 TTN TTYH1 TTYH3 TUBA1C TUBE1 TUFT1 TWF2 TXN TXNDC15 TXNL4A TXNRD1 TYMS UBA1 UBAP2L UBE2A UBE2B UBE2D1 UBE2D4 UBE2G2 UBE2J1 UBE2J2 UBE2K UBE2R2 UBE2T UBE4B UBL7 UBR5 UCK1 UCP3 UEVLD ULK1 UNC119B USF2 USHBP1 USO1 USP14 USP16 USP18 USP2 USP44 USP51 UTP6 UXT VAMP2 VAMP3 VAMP8 VAV3 VCPIP1 VEZT VGF VIPR2 VKORC1L1 VPS41 VXN WASF3 WDR1 WDR12 WDR13 WDR25 WDR37 WDR6 WFDC2 WNK2 WNT10B WNT6 WWOX XAF1 XPO6 XTBD1 XYLT1 YIPF1 YOD1 YPEL1 YWHAB ZBTB1 ZBTB40 ZC3H14 ZC3HAV1 ZC3HAV1L ZDBF2 ZDHHC20 ZDHHC8 ZER1 ZFP28 ZKSCAN2 ZMPSTE24 ZMYM1 ZMYND12 ZMYND8 ZNF10 ZNF205 ZNF211 ZNF213 ZNF22 ZNF224 ZNF225 ZNF230 ZNF236 ZNF253 ZNF267 ZNF274 ZNF275 ZNF300 ZNF302 ZNF358 ZNF415 ZNF429 ZNF446 ZNF483 ZNF503 ZNF524 ZNF580 ZNF593 ZNF688 ZNF76 ZNF827 ZNF835 ZNF839 ZNF862 ZNFX1 ZNRF1 ZSCAN18 ZSCAN2 ZWILCH ZWINT
Column: jciinsight-10-174264-s248.xlsx-Table_S5-Unnamed_7

Paper: PMC11949049 (part 5 of 12)
